Gene lists read by software from the paper's tables and supplementary files (Rummagene). Names were converted to human gene symbols, whatever the organism studied; row order is not kept.

Genes (522): ABCC12, ABCC5, ABLIM2, ACADM, ACO2, ACOT8, ACTA1, ACTN2, ADAMTS1, ADCY1, ADCY2, ADCY9, ADNP, ADPRHL1, ADSS1, AEN, AGL, AIMP2, AKR1B1, ALDH5A1, ALDOA, ALPK2, AMOT, AMPD3, ANKRD34A, APOO, ARAP2, ARHGEF11, ARL17A, ART3, ASB10, ASB8, ATF3, ATP1A2, ATP1B1, ATP2A2, ATP2B2, ATP5F1D, ATP5IF1, ATP5MC1, ATP5MC2, ATP5MJ, ATP5MK, ATP6V1G2, ATPAF2, ATXN7L2, AUTS2, BAG3, BHLHE40, BLTP3B, BTG2, BZW2, C19orf18, CA2, CA3, CACNA1B, CAMK2B, CAND2, CAP2, CAPN3, CAPRIN1, CASQ1, CASQ2, CASZ1, CAVIN4, CCDC28B, CCDC88A, CCN1, CDIN1, CDK5RAP2, CDNF, CENPP, CEP85, CFAP61, CHAF1B, CIAO2A, CIART, CIMAP1D, CIPC, CISD1, CKMT2, CLIC5, CLIP1, CLTCL1, CMYA5, CNNM4, COA6, COL7A1, COLGALT2, COLQ, COMMD2, COPS8, COQ10A, COQ8A, COQ9, CORO6, COX10, COX5A, COXFA4, CPEB3, CPT1B, CRAT, CRYAB, CSRNP1, CST9, CUL5, CUTC, CYB5R1, CYC1, CYP2E1, DCAF5, DCAF6, DDIT4L, DENND2C, DEPTOR, DES, DHPS, DHRS7, DHX36, DIO2, DIRAS3, DMD, DNAJB5, DNAJB6, DNAJC12, DNASE1L1, DTNA, DTWD2, DUSP26, DUSP3, DYNC1I1, DYSF, ECI1, ECPAS, EEF2K, EMC9, EMX2, ENC1, ENO3, EPHB1, EPM2A, EXOC7, EYA4, FAM220A, FAM50B, FAM53C, FAM78B, FEM1A, FGGY, FHL1, FHL3, FHOD3, FITM1, FKBP3, FLNC, FOXD4, FRMPD1, FXN, FXR1, GADD45G, GAMT, GAPDH, GARIN5A, GFRA4, GMPR, GOLGA7B, GOT1, GOT2, GPAT2, GPAT3, GPD1L, GRB10, GSTM1, GSTM2, GSTM4, GSTO2, GTF2IRD1, GUF1, GYG1, GYS1, H1-2, H2BC21, H2BC5, H4C8, HACD1, HADHA, HADHB, HAX1, HBEGF, HCFC1R1, HECTD2, HES1, HOXC6, HRC, HSPA1A, HSPA1B, HSPB1, HSPB8, HUS1B, IBTK, ICOSLG, IDH2, IDH3A, IDH3B, IER5, IFRD1, IGDCC4, IGSF11, IL17D, IMPA2, INPP4A, IP6K3, IPO13, JPH2, JSRP1, KCNB1, KCNMA1, KCNN2, KCNT1, KIAA0232, KIF1B, KLHL30, KLHL41, KLKB1, KPNA3, KRIT1, KTN1, LAPTM4B, LDB3, LEAP2, LGALSL, LGI1, LIN7B, LMCD1, LMO7, LONRF1, LONRF2, LPCAT3, LRP12, LRP4, LRPPRC, LRRC2, LRRC20, LRRFIP2, MACROD1, MAMDC4, MAMSTR, MAP2K6, MAP3K7CL, MAP6D1, MAPT, MB, MCRIP2, MED14, MED24, MED9, METTL22, MFN2, MGAT5, MLH3, MLIP, MLYCD, MN1, MRPL15, MRPL33, MRPL41, MRPL47, MT1E, MTLN, MTRR, MYBPH, MYH1, MYH3, MYH7B, MYL12A, MYL2, MYL3, MYL6B, MYOM1, MYOM2, MYOM3, MYOT, MYOZ1, N4BP2L2, NAA15, NDUFA7, NDUFB1, NDUFB10, NDUFB3, NDUFC1, NDUFS1, NDUFS7, NDUFS8, NEURL1, NEXN, NGB, NIPSNAP2, NOL10, NR4A3, NT5C2, NT5C3A, NTMT1, NUDT3, NUP98, OPTN, PACSIN3, PANK1, PAQR4, PARVB, PCNT, PDE4D, PDK1, PDLIM1, PDLIM3, PDLIM5, PDLIM7, PDPN, PDSS1, PFKM, PGAM2, PGM1, PINK1, PKIA, PKP2, PLA2G4C, PLCD4, PLEKHF1, PLIN3, PLN, PLPP7, POMC, POPDC1, POPDC2, PPARGC1A, PPARGC1B, PPP1R3C, PPP1R3F, PPP2R3A, PPTC7, PRKAB2, PROX1, PRR16, PRR4, PRRG1, PRSS23, PTK2, PTP4A1, PTP4A3, PTPA, PTPN3, PUDP, PWWP3B, PYGM, PYROXD2, RAB17, RAD23A, RADX, RAMP1, RAPGEFL1, RAPSN, RASA4, RASD2, RASGRP3, RASL10B, RBL1, RBM20, RBM24, RCAN2, REEP1, RFESD, RGS14, RIPOR2, RNF112, RNF123, RNF14, RNF141, RNF157, RNF217, RNF34, RORA, RORC, RPL41, RPP25L, RPS23, RPS29, RPUSD3, RRAGD, RRP12, RTN2, RTN3, RTN4IP1, RXRG, RYR1, RYR3, SAMD14, SBK1, SCHIP1, SCN3B, SCN4A, SDHA, SDR39U1, SELENOS, SESN1, SFXN5, SGCA, SGCD, SGK1, SGTA, SHISA2, SIRT4, SIX1, SIX4, SLC16A10, SLC1A4, SLC20A2, SLC22A5, SLC25A11, SLC25A12, SLC25A25, SLC25A30, SLC25A34, SLC25A4, SLC25A42, SLC29A2, SLC38A1, SLC41A1, SLC7A2, SLC9A7, SLMAP, SLN, SLPI, SMARCD3, SMOC1, SMTN, SMTNL2, SMYD2, SOD2, SPAG7, SPATA18, SPATA24, SRL, SRRD, SSPN, STARD10, STAU1, STMND1, SUGP2, SVIL, SYNM, TACC2, TAF6, TAPT1, TBC1D3B, TBC1D3F, TCAP, TCEA3, TENT5C, TGFB3, THAP4, TIMM17B, TM6SF1, TMEM143, TMEM161A, TMEM52, TMEM97, TMOD4, TMTC4, TNNC1, TNNC2, TOB1, TPI1, TPM1, TPM2, TPM3, TRAP1, TRAPPC6B, TRIM45, TRIM54, TRIM69, TRPT1, TSC22D1, TSPYL1, TSPYL5, TTLL11, TTN, TUBA3D, TUBA4A, TUBA8, UBAC1, UBE2G1, UBFD1, UBL7, UGP2, UQCC2, UQCRB, UQCRC1, UQCRC2, UQCRFS1, USO1, USP13, USP15, USP2, USP38, USP46, USP54, UTP11, VDAC1, VDAC3, VEGFA, VPS53, VWA8, WSCD1, XK, XPO4, YBX3, ZBTB43, ZFP36, ZHX2, ZNF16, ZNF2, ZNF593, ZYG11B
Column: Table1.xlsx-12_GSE29221_upgene-X; Table1.xlsx-12_GSE29221_upgene-Gene_symbol

Genes (1974): A4GALT, AACS, ABCA1, ABCA8, ABCA9, ABCD1, ABCG1, ABHD12, ABHD17B, ABHD6, ABI3BP, ABL1, ABLIM1, ABTB1, ACAD11, ACAP2, ACAT2, ACCS, ACER3, ACKR1, ACKR3, ACLY, ACO1, ACOT7, ACOX2, ACP2, ACP6, ACSL5, ACTG2, ACTN1, ACTN4, ACVR1, ACVRL1, ADA, ADAM15, ADAMTSL4, ADAP1, ADCK2, ADCY3, ADD3, ADGRA2, ADGRL2, ADH1B, ADH5, ADIPOR2, ADIRF, ADISSP, ADM, ADM5, ADPGK, ADRB2, ADSS2, AEBP1, AFAP1, AGAP3, AGBL5, AGPAT2, AGRN, AHI1, AHNAK, AHNAK2, AIF1, AIF1L, AIFM2, AK4, AKAP10, AKAP11, AKAP12, AKAP13, AKAP17A, AKNA, AKR1C2, AKR1C4, AKT1, ALAD, ALDH18A1, ALDH1A2, ALDH2, ALDH6A1, ALDH7A1, ALDH9A1, ALDOC, ALG13, ALG14, ALG8, ALG9, AMPH, ANG, ANGPT2, ANGPTL2, ANKRA2, ANKRD13D, ANKRD36B, ANKRD49, ANKRD50, ANKRD54, ANO10, ANP32B, ANTXR1, ANTXR2, ANXA1, ANXA2, ANXA5, ANXA6, AOX1, AP1S1, AP2A2, AP2B1, AP3B1, AP3M1, AP3S1, APBB1IP, APCDD1, APH1A, APH1B, APLNR, APLP2, APMAP, APOC1, APOE, APOOL, APP, APTX, AQP1, AR, ARF3, ARHGAP1, ARHGAP15, ARHGAP19, ARHGAP33, ARHGAP44, ARHGDIA, ARHGDIB, ARHGEF10, ARHGEF12, ARHGEF18, ARHGEF2, ARHGEF40, ARID3A, ARL6IP1, ARL6IP6, ARLN, ARMC7, ARPC4, ARPP19, ARRB1, ARSD, ASAP1, ASAP2, ASB3, ASMTL, ASNS, ASPRV1, ATF2, ATF6, ATG10, ATG4C, ATL3, ATM, ATN1, ATOH8, ATOSB, ATOX1, ATP11B, ATP1A1, ATP1B2, ATP2B4, ATP6AP2, ATP6V0B, ATP6V0E2, ATP6V1A, ATP7B, ATPSCKMT, ATXN3, AXL, B3GALT4, B3GALT6, B4GALT1, BAALC, BAIAP2, BASP1, BAX, BAZ2B, BBLN, BCAP31, BCAR1, BCAS4, BCKDHB, BCL2L2, BCL3, BCL7C, BEX3, BGLAP, BGN, BICRA, BMP1, BMP2, BMPR2, BNIP3L, BOLA2, BORCS7, BRAF, BRAT1, BRK1, BTBD6, BTD, BTG1, BTG3, BTNL9, C12orf43, C14orf180, C17orf58, C19orf12, C19orf25, C1QTNF1, C1QTNF5, C1R, C1S, C1orf115, C1orf53, C1orf54, C2CD2, C2orf68, C3, C3orf38, C3orf70, C5, C5orf34, C8orf82, C9orf40, CAB39L, CABLES1, CACNA1H, CACNB3, CACTIN, CADM3, CADPS2, CALB2, CALCRL, CALD1, CALR, CAMK1, CAMK1D, CAMK2N1, CANX, CAP1, CARD10, CARHSP1, CASP2, CAV1, CAV2, CAVIN1, CAVIN3, CBLB, CBR3, CBX1, CBX4, CBX6, CC2D2A, CCDC102A, CCDC112, CCDC14, CCDC146, CCDC28A, CCDC3, CCDC50, CCDC85A, CCDC89, CCL19, CCL23, CCL5, CCN5, CCNC, CCND1, CCND2, CCND3, CCNY, CCNYL1, CCT6B, CD151, CD163L1, CD2, CD24, CD247, CD248, CD276, CD302, CD320, CD34, CD3D, CD44, CD47, CD52, CD58, CD74, CD81, CD82, CD9, CD93, CD99, CDC14B, CDC25B, CDC42, CDC42BPB, CDC42EP2, CDC42EP4, CDC42EP5, CDC42SE1, CDC50B, CDCA4, CDH5, CDIP1, CDK19, CDK2, CDK6, CDK9, CDKN1C, CDKN2C, CDKN2D, CDO1, CDR2, CDR2L, CEBPA, CELF2, CENPB, CENPN, CEP135, CEP162, CEP44, CEPT1, CERCAM, CERS2, CERS5, CERS6, CETN2, CETP, CFAP20, CFAP69, CFB, CFD, CFH, CGNL1, CHMP3, CHMP4A, CHN1, CHPF, CHPF2, CHPT1, CHST12, CHST14, CHST15, CHST7, CHSY1, CHSY3, CIC, CIDEA, CIDEC, CKB, CKLF, CKS1B, CKS2, CLCN7, CLDN15, CLDN23, CLDN5, CLEC11A, CLEC14A, CLEC1A, CLEC2D, CLEC3B, CLIC1, CLIC4, CLIC6, CLIP3, CLN3, CLN5, CLPTM1L, CLTA, CMIP, CMKLR1, CMTM3, CMTM6, CMTM7, CMTM8, CMTR2, CNIH1, CNN2, CNN3, CNOT12, CNOT3, CNPY4, CNRIP1, COBLL1, COL12A1, COL14A1, COL15A1, COL16A1, COL18A1, COL1A1, COL1A2, COL3A1, COL4A2, COL5A1, COL5A2, COL6A1, COL6A2, COL6A3, COL8A1, COL8A2, COLEC12, COLGALT1, COMMD10, COMMD6, COMMD8, COPB2, CORO1B, CORO1C, CORO2A, CORO7, COX4I2, COX6A1, CPD, CPLX1, CPNE2, CPQ, CPXM2, CRACR2B, CREB3L2, CREB5, CREBRF, CRIM1, CRIP1, CRIP2, CRTAP, CRYGS, CSNK1A1, CSNK1D, CSNK2A2, CSPG4, CSRP1, CTBS, CTDSP1, CTF1, CTIF, CTNNA1, CTNNB1, CTNNBIP1, CTSB, CTSC, CTSG, CTSK, CTSO, CTSZ, CTTN, CUBN, CWC25, CWF19L2, CXCL12, CXCL14, CXCR4, CXCR5, CYB561, CYB561D2, CYB5A, CYB5D2, CYB5R3, CYBA, CYBC1, CYBRD1, CYFIP1, CYGB, CYP20A1, CYP26B1, CYP2U1, CYP4X1, CYTH3, DAAM1, DAAM2, DAB2, DACT3, DBI, DBN1, DBNL, DCAKD, DCBLD2, DCLK1, DCN, DCUN1D3, DDAH2, DDR2, DDX17, DEAF1, DEF8, DEGS1, DENND5A, DEPP1, DGAT1, DGKQ, DHCR7, DHDDS, DHFR2, DHRS1, DHRS12, DKK3, DLC1, DLG4, DMRT2, DMWD, DNAJB12, DNAJC14, DNAJC25, DNAL4, DNALI1, DNASE2, DNMT1, DOCK1, DOCK10, DOCK11, DOCK7, DOK4, DOLK, DPP7, DPT, DPY19L4, DPYSL2, DRAM1, DRAM2, DSE, DSTN, DTWD1, DUSP12, DUSP18, DUSP22, DUSP23, DUT, DYNC2H1, DYNC2LI1, DYNLL1, EBF1, EBF2, EBF3, ECM1, ECM2, ECRG4, ECSCR, EDN1, EDNRA, EDNRB, EEF1A1, EEF1AKMT3, EFEMP1, EFEMP2, EFHD2, EFNA1, EFNB2, EFS, EGLN2, EHBP1, EIF4EBP2, ELAPOR2, ELF1, ELL2, ELMO1, ELOVL1, EMCN, EMILIN2, EML3, EMP1, EMP3, ENAH, ENG, ENKD1, ENO1, ENO2, ENPP1, ENPP2, ENSA, ENTPD1, ENTREP3, EOGT, EPAS1, EPB41L2, EPC1, EPHB4, EPN1, ERAP1, ERC1, ERRFI1, ESAM, EVL, EXD3, EXOC1, EXT1, EXT2, EXTL2, EZH1, F8, F8A1, FAAP100, FAAP20, FABP4, FADS1, FAH, FAIM, FAM107B, FAM110D, FAM111A, FAM114A1, FAM120AOS, FAM131A, FAM13A, FAM149A, FAM156A, FAM162B, FAM174C, FAM177A1, FAM184A, FAM20C, FAM3C, FAM89A, FASN, FAXDC2, FBLN1, FBLN2, FBLN5, FBXO33, FBXO4, FBXO8, FBXW7, FCGRT, FER, FERMT2, FES, FEZ1, FGD3, FGD5, FGF2, FGFRL1, FGL2, FHIP1B, FIZ1, FKBP14, FKBP1A, FLNB, FLT3LG, FMO2, FMOD, FNDC1, FOXC1, FRMD3, FRMD4A, FRMD6, FRYL, FRZB, FSCN1, FST, FSTL1, FSTL3, FTH1, FTL, FUCA2, FURIN, FUT4, FXYD5, FYN, FZD4, G6PD, GAA, GAB2, GAB3, GABPA, GABRE, GAK, GALK1, GALK2, GALNT16, GANAB, GARRE1, GAS1, GAS2L1, GAS2L3, GAS7, GATD1, GBA1, GBE1, GBP2, GBP4, GCA, GCC1, GDPD5, GEMIN8, GFOD2, GFPT2, GHDC, GIMAP5, GIMAP7, GIMAP8, GINS3, GJC2, GK5, GLA, GLCE, GLI3, GLIPR2, GLMP, GLUD1, GMCL1, GMEB2, GMFB, GNA12, GNAI2, GNAQ, GNB1, GNG10, GNG11, GNG12, GNL1, GNPDA2, GNRH1, GNS, GOLGA7, GOLGA8B, GOLIM4, GOLM2, GOLPH3, GOLPH3L, GORAB, GPAM, GPC3, GPD1, GPER1, GPIHBP1, GPM6B, GPNMB, GPR108, GPR137, GPR162, GPX1, GPX3, GRAMD2B, GRAMD4, GRINA, GRIPAP1, GRK5, GRN, GSKIP, GSN, GSR, GSTM5, GTF2E2, GUCY1A1, GUCY1B1, GUSB, GXYLT1, GYG2, GYPC, GZMH, H1-10, H2BC12, HABP4, HACD3, HAUS4, HDAC1, HEATR5B, HEBP1, HEG1, HENMT1, HES4, HEXA, HEXB, HFE, HIC1, HIVEP1, HK2, HLA-A, HLA-DOA, HLA-E, HLA-F, HLX, HMG20B, HMGN1, HNMT, HNRNPA3, HNRNPU, HNRNPUL1, HOOK2, HOXA5, HOXA6, HOXA9, HOXB2, HOXB4, HOXB5, HOXB7, HPS3, HSD11B1, HSD17B11, HSPA12A, HSPA12B, HTRA1, HYCC2, HYI, HYOU1, ICA1, ICAM3, ID3, IDH1, IDNK, IDUA, IFI16, IFI35, IFITM1, IFNAR1, IFNAR2, IFNGR1, IFT122, IFT25, IFT27, IFT52, IFT57, IGF1, IGFBP2, IGFBP3, IGFBP4, IGFBP6, IGFBP7, IGFLR1, IKBKG, IL27RA, IL33, ILF3, INAFM1, INF2, ING3, INPP4B, INPP5B, INSIG1, IP6K1, IP6K2, IRAK1, IRAK1BP1, IRAK2, IRAK3, IRF2BP1, IRF2BPL, IRF9, IRS2, IRX2, ISLR, ISLR2, ISYNA1, ITGA11, ITGA5, ITGAV, ITGB1, ITGB1BP1, ITGB4, ITGB5, ITIH5, ITM2A, ITM2B, ITM2C, ITPK1, ITPR1, ITPRIPL2, ITSN1, JADE3, JAK1, JAM2, JAM3, JAML, JAZF1, JMJD8, JOSD2, JUND, KANK2, KANK3, KANSL1, KATNAL1, KATNIP, KBTBD3, KCNJ8, KCNMB1, KCTD11, KCTD12, KCTD20, KCTD3, KDELR2, KDELR3, KDM5B, KDSR, KIAA1328, KIDINS220, KIF13B, KIF20B, KIF2A, KIF3B, KIF5B, KLF8, KLHL42, KLHL5, KLHL9, KMT5B, KNSTRN, KNTC1, KRI1, KRT10, LAMA5, LAPTM5, LARP6, LASP1, LBH, LBR, LDB2, LDOC1, LEMD2, LEP, LEPROT, LETMD1, LFNG, LGALS3BP, LGALS8, LGMN, LHFPL2, LHFPL6, LHPP, LHX6, LIMA1, LIME1, LIN52, LIPA, LIPE, LLGL1, LMBR1, LMF2, LMNA, LMO3, LONP2, LPAR1, LPCAT1, LPCAT4, LRATD2, LRCH3, LRCH4, LRFN3, LRFN4, LRP10, LRP3, LRP5, LRRC14, LRRC17, LRRC45, LRRC49, LRRC8B, LRRCC1, LTBP3, LTBP4, LTBR, LTC4S, LTO1, LUM, LUZP1, LXN, LYL1, LYRM4, LZTS2, MAGEE1, MAL, MALL, MAMDC2, MAN1B1, MAN1C1, MAN2A2, MAN2B1, MANBA, MANBAL, MANF, MANSC1, MAOA, MAP1A, MAP1B, MAP1S, MAP3K11, MAP3K6, MAP3K8, MAP4K1, MAP7D1, MAPDA, MAPK10, MAPK11, MAPK3, MAPK7, MAPK8IP3, MAPK9, MAPKAPK5, MARK1, MARK2, MAST3, MATN2, MAZ, MBD1, MBD6, MBOAT1, MBOAT7, MBTPS1, MCCC1, MCM3, MCOLN3, MCUB, MDFIC, MDK, MDP1, MEA1, MECOM, MED12, MED30, MED8, MEOX1, METRN, METTL16, METTL17, METTL4, MFAP4, MFAP5, MFNG, MGAT1, MGAT2, MGAT3, MGLL, MGP, MGRN1, MGST1, MIDEAS, MINDY4, MIS18BP1, MITD1, MLXIPL, MMD, MME, MMP2, MMP28, MNT, MOB3A, MOB3B, MOGS, MOK, MON1B, MON2, MOSPD2, MOSPD3, MOV10, MPDU1, MPLKIP, MPRIP, MPST, MPZL1, MPZL2, MRAP, MRAP2, MRGPRF, MRI1, MRPL10, MSL3, MSN, MSRA, MST1, MSX1, MTA2, MTCL2, MTMR11, MTMR12, MTMR4, MTX1, MVB12A, MVP, MXD4, MXRA5, MXRA7, MYADM, MYCBP2, MYCT1, MYH10, MYH9, MYL6, MYL9, MYLK, MYOF, N4BP2, NAAA, NAALAD2, NAB1, NACAD, NADK, NADSYN1, NAIF1, NAP1L5, NAPRT, NBL1, NBPF11, NCKAP5L, NCOA7, NCS1, NDN, NDNF, NDRG1, NDST1, NECAP2, NECTIN2, NECTIN3, NEK11, NELFB, NEMP1, NET1, NFIX, NFYB, NGDN, NIBAN2, NICN1, NID1, NKAPD1, NKG7, NLGN2, NMB, NME3, NME4, NMT2, NOD1, NOL12, NOTCH1, NOTCH3, NPC2, NPHP3, NQO1, NR1H3, NR2C2AP, NR2F2, NRBP2, NRXN2, NSDHL, NSMCE4A, NSMF, NT5C3B, NT5DC1, NT5DC2, NTN1, NTN4, NTRK2, NUDT16, NUDT18, NUDT2, NUDT5, NUPR1, OAF, ODF2, ODF2L, OGFRL1, OGG1, OLFML1, OLFML2A, OLFML2B, OLFML3, OR11L1, ORC5, ORMDL3, OS9, OSBPL5, OSR1, OSTC, OSTF1, OSTM1, OXCT1, OXLD1, P3H1, P3H4, PABIR1, PABIR2, PABPC1, PABPN1, PACS1, PALM, PAMR1, PAN3, PANK2, PANX1, PAPSS1, PAQR7, PARM1, PARP11, PARP16, PARP4, PBX2, PBX3, PC, PCDH12, PCDH18, PCDH19, PCED1B, PCGF2, PCNX3, PCOLCE, PCOLCE2, PCSK5, PCYOX1, PDCD10, PDCD2, PDCD6, PDCL, PDE1A, PDE2A, PDE5A, PDE7B, PDE8B, PDE9A, PDGFB, PDGFRA, PDGFRB, PDGFRL, PDIA5, PDK3, PDZD2, PEA15, PECAM1, PECR, PEDS1, PEF1, PEG3, PELI1, PELI2, PEMT, PEPD, PEX16, PEX19, PFKL, PFKP, PGAM1, PGBD1, PGLS, PGRMC1, PHACTR2, PHACTR4, PHC2, PHETA1, PHF11, PHF19, PHGDH, PHLDA1, PHLDA3, PHLDB1, PHLPP1, PHOSPHO2, PHYKPL, PI16, PIAS1, PIAS3, PICALM, PIEZO1, PIGB, PIGC, PIGK, PIGO, PIGQ, PIK3CG, PIK3IP1, PIP4K2A, PITPNB, PITPNC1, PITPNM1, PJA1, PKD2, PKN1, PKP4, PLAAT3, PLAC9, PLAGL1, PLAT, PLCB4, PLCG1, PLCG2, PLCXD1, PLEKHA3, PLEKHA4, PLEKHO2, PLIN1, PLOD2, PLOD3, PLS3, PLSCR3, PLSCR4, PLTP, PLVAP, PLXDC2, PLXNA3, PMEPA1, PML, PMM1, PMP22, PNMA1, PNPLA2, POC5, PODN, POFUT2, POGLUT1, POLR1D, POLR2L, POMT2, PON2, PON3, POR, PORCN, PPFIA1, PPFIBP2, PPIAL4A, PPL, PPM1F, PPM1M, PPP1R14A, PPP1R16B, PPP1R18, PPP1R1B, PPP1R21, PPP1R35, PPP2R2B, PPP2R5A, PPT1, PRAG1, PRCP, PRELID1, PRICKLE2, PRKAA1, PRKAG2, PRKCSH, PRKX, PRMT2, PRMT6, PROCR, PROS1, PRPH, PRPSAP1, PRR5, PRXL2A, PRXL2C, PSMB8, PSMC3IP, PSMG2, PTBP1, PTBP3, PTCH1, PTGFRN, PTGIS, PTGR1, PTMS, PTPN13, PTPN2, PTPRA, PTPRB, PTPRE, PTPRF, PTPRK, PTTG1IP, PUM3, PURA, PXDN, PXYLP1, PYM1, RAB11FIP1, RAB13, RAB22A, RAB23, RAB28, RAB29, RAB2B, RAB31, RAB32, RAB34, RAB35, RAB3IL1, RAB43, RAB4B, RAB5C, RAB6B, RAB7B, RAB8A, RABAC1, RABL2B, RAC2, RAI14, RAI2, RALB, RAMP2, RAP1GDS1, RARA, RARRES1, RARRES2, RARS2, RASA3, RASAL2, RASAL3, RASGRP2, RASIP1, RASSF5, RASSF7, RAVER1, RBBP6, RBBP9, RBFA, RBM43, RBM6, RBMS3, RBPMS, RBPMS2, RCAN1, RCC1, RCC2, RCE1, RCN3, RDH11, RDH5, RECK, RENBP, RER1, RERG, RETREG2, REXO1, RFC5, RFNG, RFTN1, RFX1, RGL1, RGS11, RGS19, RGS5, RHOB, RHOC, RHOJ, RILPL2, RIMOC1, RIPK1, RIPK2, RIPOR1, RMDN3, RNASE4, RNASEL, RNF125, RNF130, RNF135, RNF145, RNF19B, RNF26, RNF38, RNF44, RNH1, RNPC3, ROBO3, RPE, RPH3AL, RPL13A, RPL28, RPL3, RPRML, RPS6KA4, RPS6KA6, RPUSD1, RRAGC, RRAS, RRBP1, RSRP1, RTKN, RTL8A, RTN1, RUNX1, RUNX1T1, RUNX3, RUSC1, RUSF1, RYBP, S100A10, S100A11, S100A13, S100A16, S100A4, S100A6, S1PR1, SAC3D1, SALL2, SAMD1, SAMD4B, SAP30BP, SAR1A, SARM1, SASH1, SAT1, SC5D, SCAMP4, SCAP, SCARA5, SCARB1, SCD, SCPEP1, SCRN1, SCRN2, SCUBE2, SDCBP, SEC14L1, SEC22C, SEC23B, SEC61B, SEC62, SEL1L3, SELENOM, SELENON, SELENOP, SEMA4F, SEPSECS, SERINC3, SERPINA3, SERPINA5, SERPINB1, SERPING1, SERPINI1, SERTAD4, SESTD1, SETD1A, SETDB2, SF3A2, SFRP1, SFRP2, SFT2D3, SGCE, SGIP1, SGK3, SGPL1, SGSH, SH3BGRL, SH3BGRL2, SH3BP4, SH3PXD2B, SHB, SHC1, SHFL, SHISA5, SHMT1, SHPK, SIGMAR1, SIK2, SIPA1, SIRPA, SIX5, SLBP, SLC10A7, SLC12A4, SLC12A9, SLC16A2, SLC22A17, SLC25A1, SLC25A16, SLC25A24, SLC25A27, SLC25A43, SLC25A5, SLC27A3, SLC29A4, SLC2A10, SLC30A7, SLC31A1, SLC31A2, SLC35A5, SLC35B3, SLC35C1, SLC35D2, SLC35F6, SLC37A3, SLC38A10, SLC39A1, SLC43A2, SLC44A1, SLC46A3, SLC50A1, SLC52A2, SLC66A3, SLC71A2, SLC75A1, SLC7A1, SLC9A9, SLCO3A1, SLFN5, SLIT3, SMAD5, SMAD6, SMAP2, SMC2, SMG9, SMIM14, SMIM8, SNAP23, SNAPC2, SNAPC4, SNCG, SND1, SNRK, SNTB2, SNURF, SNX1, SNX17, SNX2, SNX33, SNX6, SNX8, SOCS2, SOCS4, SORBS1, SORBS2, SORBS3, SOWAHC, SOX13, SOX17, SOX18, SOX7, SOX8, SP110, SPARC, SPARCL1, SPDL1, SPHK2, SPIN2B, SPOCK2, SPRED1, SPRYD3, SPSB1, SPTAN1, SPTBN1, SPTLC1, SPTSSA, SREBF1, SRI, SRP72, SRPX2, SRSF3, SRSF9, SS18, SSBP4, SSR1, SSR2, ST6GALNAC6, STARD13, STAT5A, STAT6, STC1, STK10, STK11IP, STK32B, STK39, STK4, STOM, STRN4, STX11, STX12, STX2, STX5, STX6, STXBP6, SULF1, SULT1A2, SUMF1, SUMF2, SUN2, SURF4, SUSD1, SUSD2, SVEP1, SWAP70, SYMPK, SYT11, SYTL2, SYTL4, SYVN1, TACC1, TAF2, TAGLN, TAGLN2, TAMALIN, TANC1, TAOK2, TAPBP, TASOR, TAX1BP3, TBC1D16, TBC1D2B, TBC1D31, TBC1D9B, TBCD, TBCK, TBL2, TBX19, TCEA1, TCEAL2, TCEAL3, TCEAL8, TCEAL9, TCF25, TCF3, TCF4, TCF7L1, TCFL5, TCIRG1, TCP11L1, TCTA, TCTN1, TCTN3, TEK, TELO2, TEX264, TFE3, TFF3, TFPI, TGDS, TGFBI, TGFBR2, TGFBR3, TGIF1, TGOLN2, THBS1, THBS2, THOC3, THRSP, THYN1, TICAM1, TIE1, TIMELESS, TIMP1, TIMP2, TIMP3, TIPE1, TJP1, TK2, TKFC, TKT, TM4SF18, TM9SF1, TM9SF2, TM9SF3, TMCO6, TMED3, TMEM100, TMEM123, TMEM138, TMEM14A, TMEM18, TMEM183A, TMEM184B, TMEM187, TMEM192, TMEM204, TMEM208, TMEM214, TMEM216, TMEM238, TMEM243, TMEM254, TMEM259, TMEM268, TMEM37, TMEM41A, TMEM43, TMEM45A, TMEM50A, TMEM50B, TMEM54, TMEM71, TMEM80, TMEM86B, TMEM8B, TMEM98, TMT1A, TMX1, TMX3, TNC, TNFAIP2, TNFAIP6, TNFRSF14, TNFRSF1A, TNFRSF21, TNFSF10, TNFSF12, TNMD, TNS2, TNS3, TOM1L2, TOP1MT, TOX2, TP53I13, TP53I3, TP53INP1, TP53RK, TPGS2, TPK1, TPM4, TRABD, TRADD, TRAF2, TRAK1, TRAM1, TRAM2, TRANK1, TRIB2, TRIM17, TRIM27, TRIM38, TRIM4, TRIM47, TRIM68, TRIM8, TRIOBP, TRIP4, TRIP6, TRMT13, TRMT61A, TRPC1, TSC22D4, TSHZ2, TSHZ3, TSKU, TSPAN15, TSPAN18, TSPAN4, TSPAN6, TSPO, TTC14, TTC38, TTC8, TTLL12, TTLL7, TTPAL, TUBA1C, TUBB6, TULP3, TUSC1, TUSC3, TVP23B, TWIST1, TWSG1, TXNDC16, TXNDC5, TYMP, TYRO3, TYSND1, UBA52, UBE2E2, UBTD2, UCHL1, UFM1, UGGT2, UNC45A, UNC93B1, UPP1, URGCP, USP3, USP6NL, USP8, UST, UVRAG, VAC14, VASH1, VASN, VAT1, VEGFB, VEGFC, VHL, VIM, VIP, VIPR1, VKORC1, VKORC1L1, VMA22, VMP1, VPS37D, VPS4B, VPS54, VWA1, VWF, WAS, WASF2, WASF3, WBP1L, WDFY2, WDR19, WDR35, WDR48, WDR54, WDR90, WDSUB1, WFS1, WNK1, WNT11, WWP2, XPR1, XXYLT1, YWHAQ, YWHAZ, ZBTB14, ZBTB21, ZBTB46, ZBTB48, ZC2HC1A, ZC3HAV1, ZCCHC3, ZDHHC1, ZDHHC12, ZDHHC3, ZDHHC8, ZEB2, ZFAND1, ZFC3H1, ZFP36L1, ZFP36L2, ZFP37, ZFP90, ZFPM1, ZFYVE19, ZKSCAN4, ZMAT3, ZMIZ1, ZMYM2, ZMYM6, ZNF177, ZNF182, ZNF20, ZNF211, ZNF213, ZNF219, ZNF224, ZNF266, ZNF275, ZNF320, ZNF324, ZNF329, ZNF358, ZNF385D, ZNF415, ZNF443, ZNF446, ZNF467, ZNF471, ZNF500, ZNF503, ZNF512, ZNF540, ZNF562, ZNF580, ZNF585A, ZNF589, ZNF598, ZNF609, ZNF621, ZNF626, ZNF627, ZNF646, ZNF682, ZNF696, ZNF700, ZNF704, ZNF74, ZNF746, ZNF763, ZNF775, ZNF816, ZNF823, ZNF83, ZNF91, ZNG1E, ZP3, ZSCAN16, ZSCAN2, ZSCAN31, ZSWIM4, ZSWIM6
Column: Table1.xlsx-13_GSE29221_downgene-X; Table1.xlsx-13_GSE29221_downgene-Gene_symbol

Paper: PMC11693595 (part 3 of 3)
